Source: Rummagene, which extracts columns of genes from supplementary tables. Genes are given as human symbols even where the study used another organism, and not in the table's order.

Genes (23): RASGRF2, MAP3K12, PAK1, IGF2, PPM1A, RASA2, FGF21, CSF1R, MAPK10, DUSP6, DUSP1, MAPK12, EFNA4, FLT3, PGF, MAP2K4, CACNB4, HSPB1, MAPK7, MAPK13, PDGFD, CACNB3, RRAS
Column: 13148_2021_1178_MOESM6_ESM.xlsx-MAPK_pathway-MAPK_pathway_involved_methylation_loci_and_corresponding_genes
Caption: methylation loci and corresponding genes involved in different pathways are shown in Additional file **6**  Additional file 6: Table S5. The methylation loci and corresponding genes involved in MAPK signalling, pyruvate metabolism, glycolysis, and proteoglycan pathways

Genes (8): ALDH9A1, ALDH3A2, PFKP, PKLR, ENO3, PCK2, ALDH1B1, BPGM
Column: 13148_2021_1178_MOESM6_ESM.xlsx-Glycolysis_Gluconeogenesis-Glycolysis_Gluconeogenesis_involved_methylation_loci_and_corresponding_genes

Genes (6): ALDH9A1, ALDH1B1, PKLR, PCK2, GRHPR, ALDH3A2
Column: 13148_2021_1178_MOESM6_ESM.xlsx-Pyruvate_metabolism-Pyruvate_metabolism_involved_methylation_loci_and_corresponding_genes

Genes (17): VAV2, WNT11, IGF2, ITPR2, DDX5, MAPK12, SDC1, PPP1CA, PPP1R12B, ITGA2, EIF4B, RRAS, MAPK13, CCND1, ITPR1, PAK1, CTTN
Column: 13148_2021_1178_MOESM6_ESM.xlsx-Proteoglycans_in_cancer-Proteoglycans_pathway_involved_methylation_loci_and_corresponding_genes

Paper: PMC8515755
